Paper: PMC12834313
Source: Rummagene, which extracts columns of genes from supplementary tables. Genes are given as human symbols even where the study used another organism, and not in the table's order.

Column: bb-2025-12971.nxml-Table_1-Mutated_genes
Genes (5): AR, BRCA1, BRCA2, MSR1, PALB2
